Paper: PMC6061128
Source: Rummagene, which extracts columns of genes from supplementary tables. Genes are given as human symbols even where the study used another organism, and not in the table's order.

Column: 10592_2018_1072_MOESM2_ESM.xlsx-S3_gorilla_lofs_IMPC_MGI-Ensembl_BioMart; 10592_2018_1072_MOESM2_ESM.xlsx-S4_gorilla_lof_HumanCells-Ensembl_BioMart
Caption: Supplementary material 2 (XLSX 829 KB)
Genes (171): ARG1, FAM20A, RMDN1, AGAP1, ABCB5, WWC1, YIPF7, HYAL4, TAS2R16, CLSTN2, HECW1, IQCC, OR10R2, STARD9, SELP, ELP1, PGM2, CST9, CNTNAP5, SPMIP3, ARHGAP44, TJP3, TMED2, CACNA1I, LCA5L, NUP133, OPN5, CDK15, MRPS15, NAT2, CCNT1, ABCA12, OR13D1, EIF2AK1, SEMG2, SPG7, CDKL4, VPS13A, FAM120AOS, SNX13, SAMD9L, CDKL1, LINS1, RIGI, PPDPFL, RTCA, SEC14L5, TMEM120B, C9, TEX35, TMEM234, TARM1, TSPAN16, PON1, PRKG2, RAX2, LARP1B, CPNE3, SEC31B, MYO7B, C6orf118, UGCG, HERPUD1, KDM4A, RBCK1, CCDC81, USP14, IBTK, NAAA, LRRC15, BCO1, ADAM7, TOR1B, OR5H2, GCNT7, TEX26, AURKA, OSMR, AGBL3, OR6P1, EPPIN-WFDC6, TTN, TCN1, CD3G, OVCH2, BTBD16, LAMA2, KCP, GRM7, CEACAM20, SLCO4A1, KCNH1, C16orf96, SERPINC1, CAPZB, OR10A3, ADGRF1, PAPLN, TXNDC8, ADAM32, MCM10, LETM2, UBE2U, PTCHD3, TRPM8, PATE4, TRIM2, CAPN11, SUB1, DYTN, SLAIN2, OR1F1, KCNK10, SERPINA4, OR13C8, MGAT4B, MROH8, MAP3K5, F11, CTCFL, AOAH, TSHR, LNPEP, C22orf31, VIT, MANBA, FAM24B, TMCO5A, SLC6A13, ANO6, NID1, SENP2, BACH1, HTR3D, RASSF8, CDYL, CHD1, EFCAB8, RASIP1, AGK, ZNF396, TEDDM1, DNAI4, ZNF30, NREP, C12orf56, PKD1L1, FBXL13, CAPN14, MAP1LC3B2, OR10G3, SHF, RTF2, MROH2B, ATIC, TAAR5, AP3B1, UTRN, CYP3A43, TRIM69, ZNF233, TNP1, A1CF, TMPRSS15, RGS6, HMSD, EDDM3A, SCN7A, AGBL2, EMILIN1, MARCHF10

Column: 10592_2018_1072_MOESM2_ESM.xlsx-S4_gorilla_lof_HumanCells-Unnamed_6; 10592_2018_1072_MOESM2_ESM.xlsx-S4_gorilla_lof_HumanCells-Unnamed_11
Caption: Supplementary material 2 (XLSX 829 KB)
Genes (166): HERPUD1, HTR3D, DNAI4, HECW1, TNPO1, GCNT7, ADAM7, AGAP1, SPMIP3, LAMA2, CDKL1, EDDM3A, CCNT1, CCDC81, C6orf118, TAAR5, RIGI, DYTN, SCN7A, KCNH1, CD3G, MGAT4B, CDK15, MRPS15, UGCG, C16orf96, CHD1, CAPN11, PPDPFL, TMPRSS15, AURKA, PATE4, C12orf56, VPS13A, RTF2, SLC6A13, OVCH2, NREP, TMCO5A, EFCAB8, EMILIN1, ZNF233, LARP1B, FBXL13, LINS1, UTRN, STARD9, C22orf31, NAAA, AGBL3, CDKL4, SNX13, FAM24B, IBTK, ATIC, OPN5, MCM10, SELP, SERPINC1, PRKG2, ADAM32, SPG7, TXNDC8, OR6P1, OSMR, LETM2, CNTNAP5, OR13D1, CHD2, YIPF7, TEX26, KDM4A, ABCC12, TRPM8, CDYL, TJP3, OR10G3, MANBA, C9, CEACAM20, NID1, ZNF396, LRRC15, TOR1B, ZNF30, MROH8, RASSF8, TAS2R16, SEMG2, F11, LNPEP, VIT, OR13C8, ANO6, SERPINA4, MYO7B, RGS6, ADGRF1, TSPAN16, SENP2, ZNF487, BTBD16, NAT2, GLI4, PTCHD3, ELP1, LCA5L, FAM120AOS, TARM1, USP14, TCN1, PON1, OR5H2, AP3B1, TSHR, PGM2, ARG1, TMEM120B, RAX2, GRM7, AGK, CLSTN2, CACNA1I, SEC14L5, SHF, NUP133, EIF2AK1, WFDC6, HYAL4, TEX35, BCO1, KCP, BACH1, CTCFL, RASIP1, SLAIN2, ARHGAP44, CYP3A43, WWC1, RTCA, TRIM69, CPNE3, A1CF, RMDN1, CAPN14, IQCC, HMSD, OR10R2, SLCO4A1, PAPLN, MARCHF10, ABCA12, CST9, PKD1L1, ABCB5, AOAH, UBE2U, TMED2, AGBL2, TRIM2, MAP3K5, TTN, FAM20A, CAPZB, MROH2B, SEC31B

Column: 10592_2018_1072_MOESM2_ESM.xlsx-S5_cheetah_18genes_IMPC_MGI-Ensembl_BioMart; 10592_2018_1072_MOESM2_ESM.xlsx-S5_cheetah_18genes_IMPC_MGI-Unnamed_4
Caption: Supplementary material 2 (XLSX 829 KB)
Genes (18): BMP15, AKAP4, RSPO1, SPAG4, PYGO2, PAX5, MOV10L1, TSSK2, DRC7, DAZAP1, VMO1, DHH, MARF1, INHBB, AFG2A, TSSK6, P2RX1, LCN6

Column: 10592_2018_1072_MOESM2_ESM.xlsx-S6_gorilla_disease_IMPC_MGI-Unnamed_1; 10592_2018_1072_MOESM2_ESM.xlsx-S6_gorilla_disease_IMPC_MGI-Ensembl_BioMart
Caption: Supplementary material 2 (XLSX 829 KB)
Genes (23): NPC1, NPHP4, EXT1, USH2A, TNNT2, KLKB1, CYP21A2, TYR, APC, PKP2, VPS13B, GPAM, SLC26A4, SHH, GNRHR, POLG, HNF4A, MYOT, KCNE1, F13A1, F11, HP, EYS

Column: 10592_2018_1072_MOESM2_ESM.xlsx-S7_polarbear_20genes_IMPC_MGI-Genes_under_positive_selection_in_polar_bears_Liu_et_al_2014
Caption: Supplementary material 2 (XLSX 829 KB)
Genes (19): LYST, ARID5B, APOB, SH3PXD2B, FCGBP, EHD3, COL5A3, POLR1A, CUL7, OR8B8, LAMC3, VCL, NUTM1, OR5D13, TTN, IPO4, ALPK3, ABCC6, XIRP1

Column: 10592_2018_1072_MOESM2_ESM.xlsx-S7_polarbear_20genes_IMPC_MGI-Unnamed_3
Caption: Supplementary material 2 (XLSX 829 KB)
Genes (16): ARID5B, COL5A3, OR5D13, LYST, LAMC3, TTN, EHD3, IPO4, POLR1A, XIRP1, ALPK3, VCL, CUL7, OR8B8, SH3PXD2B, ABCC6

Column: 10592_2018_1072_MOESM2_ESM.xlsx-S7_polarbear_20genes_IMPC_MGI-Unnamed_4
Caption: Supplementary material 2 (XLSX 829 KB)
Genes (19): POLR1A, ALPK3, CRYBG1, LAMC3, OR8B8, XIRP1, COL5A3, CUL7, ABCC6, SH3PXD2B, LYST, IPO4, TTN, FCGBP, APOB, EHD3, NUTM1, ARID5B, VCL

Column: 10592_2018_1072_MOESM2_ESM.xlsx-S7_polarbear_20genes_IMPC_MGI-HGNC_multi-symbol_checker; 10592_2018_1072_MOESM2_ESM.xlsx-S7_polarbear_20genes_IMPC_MGI-Unnamed_6
Caption: Supplementary material 2 (XLSX 829 KB)
Genes (20): FCGBP, IPO4, POLR1A, XIRP1, CUL7, ALPK3, VCL, LAMC3, TTN, OR5D13, CRYBG1, SH3PXD2B, ARID5B, COL5A3, OR8B8, ABCC6, EHD3, APOB, LYST, NUTM1

Column: 10592_2018_1072_MOESM2_ESM.xlsx-S8_wolf_top_selection_IMPC_MGI-Unnamed_1
Caption: Supplementary material 2 (XLSX 829 KB)
Genes (23): WNT5B, OR5B17, PCDH15, TYR, OCA2, MITF, NOTCH2, TYRP1, PLEKHB1, USH2A, OR4S2, MRPL48, OR6B1, ANXA10, WNT5A, LEPR, APOB, ASIP, ALPL, GDF5, BMP7, LIPG, KIT

Column: 10592_2018_1072_MOESM2_ESM.xlsx-S8_wolf_top_selection_IMPC_MGI-Unnamed_4
Caption: Supplementary material 2 (XLSX 829 KB)
Genes (22): PCDH15, WNT5A, OCA2, USH2A, APOB, ASIP, OR4S2, NOTCH2, LEPR, ALPL, ANXA10, LIPG, MITF, TYR, WNT5B, KIT, OR5B17, PLEKHB1, GDF5, OR6B1, TYRP1, BMP7

Column: 10592_2018_1072_MOESM2_ESM.xlsx-S9_panda_70genes_IMPC_MGI-Giant_and_red_panda_genes_involved_in_convergent_evolution_Hu_et_al_2017
Caption: Supplementary material 2 (XLSX 829 KB)
Genes (50): MYT1L, FCRL3, TRIM22, A2M, COL4A6, CPB1, CYP3A5, SP140, HEXB, SLC4A1, TESPA1, ACOT11, DYNC2H1, RIBC1, ZNF746, XDH, COL16A1, BAHCC1, SLC6A13, CCDC73, KRT75, TAF7L, CCDC30, KIF27, HERC6, UGT3A2, MDC1, F7, NXPE4, SORL1, CYREN, ADH1C, NFAM1, CYP4F2, TRIB3, LAG3, CDHR2, RMP64, RTN3, FAM170A, PARP9, DDX54, ABCA6, NLRP12, PRSS1, LETM1, PCNT, ADGRG1, PTPRC, XKR6

Column: 10592_2018_1072_MOESM2_ESM.xlsx-S9_panda_70genes_IMPC_MGI-Unnamed_7
Caption: Supplementary material 2 (XLSX 829 KB)
Genes (56): ABCA6, ZNF746, CCDC73, NLRP12, LETM1, C11orf86, SLC6A13, XDH, LAG3, DDX54, TESPA1, HERC6, SP140, CPB1, TRIB3, TAF7L, IRX5, DENND5B, TMEM89, RMP64, ADGRG1, TRIM22, RTN3, SPTBN5, KIF27, PCNT, NXPE4, MDC1, CYREN, ACOT11, PARP9, CCDC30, FAM170A, MYT1L, XKR6, RIBC1, CDHR2, SCRN2, DYNC2H1, F7, HEXB, MUC16, OR4D10, SLC4A1, MYH1, LRRC36, FCRL3, SORL1, NFAM1, ITGAM, A2M, PTPRC, BAHCC1, MYH3, KRT75, COL4A6
